Paper: PMC12474562
Gene lists read by software from the paper's tables and supplementary files (Rummagene). Names were converted to human gene symbols, whatever the organism studied; row order is not kept.

Column: EVA-18-e70148.nxml-TABLE_1-Code
Genes (6): CNR1 ENG HMBS MATN1 NPTXR TNR
